Paper: PMC10845556
Gene lists read by software from the paper's tables and supplementary files (Rummagene). Names were converted to human gene symbols, whatever the organism studied; row order is not kept.

Column: 12951_2024_2306_MOESM1_ESM.docx-0-Gene
Genes (6): AQP5 GAPDH IL13 IL17A IL4 IL5
